Gene lists read by software from the paper's tables and supplementary files (Rummagene). Names were converted to human gene symbols, whatever the organism studied; row order is not kept.

Genes (11): CARM1, DOT1L, KMT5A, PRMT1, PRMT3, PRMT5, PRMT6, SETD2, SETD7, SMYD2, SMYD3
Column: v1.xml-Table_1-PMT

Paper: PMC5624721
